Paper: PMC6343006
Gene lists read by software from the paper's tables and supplementary files (Rummagene). Names were converted to human gene symbols, whatever the organism studied; row order is not kept.

Column: 41419_2018_1296_MOESM10_ESM.xlsx-Table_S8a-Supplementary_Table_S8a_Cancer_associated_genes_differentially_expressed_in_EμMyc_Casp2-_-_compared_to_EμMyc_tumour_samples
Caption: Supplementary Table S8
Genes (149): ABCB9, ADCY6, ADCY8, APBA2, AQP11, ART4, AS3MT, ASCL1, ATP11A, BCL11B, BCL6, BFSP2, BMF, CACNA2D3, CAMK2B, CAMKK1, CCL25, CCND2, CCR10, CCR9, CD27, CD3D, CD3E, CD3G, CD4, CD5, CD69, CD8A, CD8B, CDH4, CHPF, CLVS1, COL5A3, CORO2B, CR2, CRIP2, CRMP1, CRYM, CUL9, CYP2S1, DAAM1, DACT2, DGKA, DIP2C, DLG5, DLK1, DNASE1, DOK2, DPF3, DTX3, DUSP4, EFNA4, ENPP3, EPHB6, ETV4, GABBR1, GAL3ST1, GATA3, GGH, GRIA2, HIVEP3, HMOX1, HPGD, HTR4, ICOSLG, IRS1, ISG15, ISL1, ITGAX, KCNB1, KCNH2, KCNK2, KDM5B, KISS1R, KRT17, LAG3, LAT, LEF1, LIN7B, LMO1, LRIG1, LRRC2, MBOAT2, MEGF6, MFGE8, MKRN3, MLF1, MPZL1, MTOR, MYH6, MYO18B, NELL2, NHLRC1, NRG1, NRGN, PADI2, PCBP4, PLEKHB1, PLXNB1, PMEL, POU6F1, PPP1R9A, PRDM16, PRKCQ, PTPDC1, PTPRF, RAB11FIP4, RAPGEF4, RORC, RPS6KA6, RTKN, SALL2, SATB1, SCG3, SEMA3B, SGSH, SH3GL3, SIX5, SLAMF1, SLC1A2, SLC26A11, SLC30A4, SMTN, SPOCK2, SPRED2, SPRY2, SPRY4, ST3GAL5, ST7, ST8SIA1, ST8SIA5, STAT4, TCF7, TES, TFPI, TGFB2, TIAM1, TMEFF1, TNF, TNFRSF25, TNR, TSPAN1, TUBB3, UBE2L6, UCP1, VANGL2, WNK2, YAP1, ZAP70
